Paper: PMC5928201 (part 1 of 4)
Gene lists read by software from the paper's tables and supplementary files (Rummagene). Names were converted to human gene symbols, whatever the organism studied; row order is not kept.

Column: Table_2.xlsx-Predicted-miRWalk-Unnamed_1
Caption: A subset of 1**2**  Click here for additional data file
Genes (165): ADCY1, ADPGK, AFF2, ANKH, ANKRD50, ANP32B, ANXA4, ATP6V1C1, ATRNL1, BACH2, BAG4, BCL2, BCL2L2, BCLAF3, BSN, C2orf69, C3orf70, C5orf22, C6orf120, CAPRIN1, CAVIN2, CCDC149, CCL2, CD164, CD2AP, CEP44, CHST11, CLTC, CNTNAP2, CREB3L2, CRX, CXCR2, DAP, DCLK3, DCP2, DVL3, EFNB2, EMP1, ENKUR, EPHB1, ETS1, FAF2, FAM107B, FGD6, FNDC3B, FOSB, FRAS1, FZD4, G2E3, GALNT15, GCH1, GCSAML, GLCCI1, GNA12, HAUS3, HSD17B11, ICMT, IPO9, JARID2, JMY, KDSR, KLF13, LAMC3, LASP1, LGI2, LIN7C, LMAN1, LRATD1, LRCH2, LRRK1, MAP3K1, MAP3K13, MAPK1, MARCKS, MEOX2, MGAT4A, MIMS2, MMP8, MYO1E, NAB1, NANP, NBEA, NETO2, NEUROD1, NEXMIF, NICN1, NLN, NOTCH2, NRP1, NUCKS1, NXT2, OLFML2A, ONECUT2, PAFAH1B1, PARM1, PARP11, PFKFB2, PGM2, PGM5, PI15, PLPPR4, PLXNA4, POFUT1, PPM1H, PTPN1, PURB, PXDN, RAB22A, RAB3B, RBBP9, RFLNB, RIMOC1, RTKN2, SEC62, SEC63, SESTD1, SFRP2, SGCD, SH3GL1, SH3PXD2B, SLC35A3, SLC35B4, SLC35F1, SLC39A9, SLC6A15, SLC7A11, SMARCC1, SNED1, SNTB2, SNX30, SOWAHC, SP1, SPEG, SPRED1, SPTLC3, SRSF9, SRXN1, STUM, STX6, SUSD1, SYNJ2, TBC1D5, TBX18, THAP12, TIMP3, TMEM47, TMOD2, TMSB4X, TNKS2, TNS3, TPM4, TRANK1, TSPYL4, UBXN2B, UST, VAMP4, VTI1A, WDFY1, ZC3H6, ZFP36L1, ZNF148, ZNF236, ZNF24, ZNF280C, ZNF547

Column: Table_2.xlsx-Predicted-miRWalk-Unnamed_2
Caption: A subset of 1**2**  Click here for additional data file
Genes (157): ALPK3, ANKRD52, AOX1, AQP1, ARL14, ATG14, BCL2L2, BEND4, BMP7, CACNA2D4, CACNG4, CCDC88C, CCL22, CD300LB, CDH3, CEBPA, CELF4, CEP85L, CHRNB2, CMPK1, COL5A3, CPD, CPNE3, CRTAM, CSPG4, CXCL11, DAAM2, DCLRE1A, DELE1, DLX3, DNAJB1, DNAL4, DPM2, EDEM1, ELAVL1, EPG5, FAM117B, FBXL19, FOXC1, FOXL2, GABARAPL1, GARNL3, GGA2, GLDN, GPR173, GRIK3, H2AJ, HS2ST1, HSPA13, HUNK, IFIT2, IFT70A, IGF1R, JDP2, KCNA1, KCNE4, KCTD2, KDM7A, KHNYN, KIF3C, KPNA6, LANCL2, LASP1, LHFPL2, LHFPL6, LOXL4, LPIN2, LRRC58, MAP3K2, MARCHF9, MARF1, MED12L, MLXIP, MMP14, MMP24, MPZ, MRC2, NAGS, NEBL, NGFR, NIPA1, NPTX2, NTRK3, OLIG3, ONECUT2, PACSIN1, PDXK, PEX5L, PFAS, PIK3CD, PIKFYVE, PIP4K2B, PML, POU4F1, PPP1R12C, PREX1, PROSER3, PTBP2, PURB, RBMX, RIMS1, RMND5A, RSRP1, SCARA5, SCN2B, SEC14L5, SGCD, SGPP1, SGTB, SH3PXD2B, SLC1A2, SLC26A2, SLC30A7, SLC4A1, SLC6A6, SLC8A2, SOX4, SPTLC2, SRCIN1, SSTR1, ST8SIA3, STX6, SVOP, TBL1X, TFE3, TGFBR3, THSD4, TIMM17A, TLCD3A, TM9SF3, TMEM121B, TMEM128, TMEM170B, TMEM213, TMEM260, TMEM86A, TMOD3, TOP3A, TRAM2, TTBK1, TTYH3, TUBB1, TXLNA, UBFD1, USP6, VAPB, VAT1, WASF2, WDR33, XPO4, YES1, YPEL2, ZNF212, ZNF260, ZNF280C, ZNF662, ZNF81

Column: Table_2.xlsx-Predicted-miRWalk-Unnamed_3
Caption: A subset of 1**2**  Click here for additional data file
Genes (155): ALPK3, ANKRD52, AOX1, AQP1, ARL14, ATG14, BCL2L2, BEND4, BMP7, CACNA2D4, CACNG4, CCDC88C, CCL22, CD300LB, CDH3, CEBPA, CELF4, CEP85L, CHRNB2, CMPK1, COL5A3, CPD, CPNE3, CRTAM, CSPG4, CXCL11, DAAM2, DCLRE1A, DELE1, DLX3, DNAJB1, DNAL4, EDEM1, ELAVL1, EPG5, FAM117B, FBXL19, FOXC1, FOXL2, GABARAPL1, GARNL3, GGA2, GLDN, GPR173, GRIK3, H2AJ, HS2ST1, HSPA13, HUNK, IFIT2, IFT70A, IGF1R, JDP2, KCNA1, KCNE4, KCTD2, KDM7A, KHNYN, KIF3C, KPNA6, LANCL2, LASP1, LHFPL2, LHFPL6, LOXL4, LPIN2, LRRC58, MAP3K2, MARCHF9, MARF1, MED12L, MLXIP, MMP14, MMP24, MPZ, MRC2, NAGS, NEBL, NGFR, NIPA1, NPTX2, NTRK3, OLIG3, ONECUT2, PACSIN1, PDXK, PEX5L, PFAS, PIK3CD, PIKFYVE, PIP4K2B, PML, POU4F1, PPP1R12C, PREX1, PROSER3, PTBP2, PTPRH, PURB, RBMX, RIMS1, RMND5A, RSRP1, SCARA5, SCN2B, SEC14L5, SGCD, SGPP1, SGTB, SH3PXD2B, SLC1A2, SLC26A2, SLC30A7, SLC4A1, SLC6A6, SLC8A2, SOX4, SRPK1, SSTR1, ST8SIA3, STX6, SVOP, TBL1X, TFE3, TGFBR3, THSD4, TIMM17A, TLCD3A, TM9SF3, TMEM121B, TMEM128, TMEM170B, TMEM213, TMEM260, TMEM86A, TMOD3, TOP3A, TRAM2, TTBK1, TTYH3, TXLNA, UBFD1, USP6, VAPB, VAT1, WASF2, WDR33, XPO4, YES1, YPEL2, ZNF212, ZNF260, ZNF280C, ZNF662, ZNF81

Column: Table_2.xlsx-Predicted-miRWalk-Unnamed_4
Caption: A subset of 1**2**  Click here for additional data file
Genes (248): ADCY1, ADPGK, AFF2, AMOTL2, ANKH, ANKRD34B, ANKRD50, ANO1, ANP32B, ANXA4, ARCN1, ARRDC3, ASXL2, ATP6V1C1, ATRNL1, BACH2, BAG4, BCL2, BCL2L2, BCLAF3, BRWD1, BSN, C2orf69, C3orf70, C5orf22, C6orf120, CAPRIN1, CAVIN2, CCDC149, CCL2, CCND2, CD164, CD2AP, CD93, CEBPZ, CEP44, CHM, CHST11, CHSY1, CLTC, CNTNAP2, CREB3L2, CREBL2, CRISPLD1, CRX, CSMD1, CXCR2, DAP, DCLK3, DCP2, DLG4, DRP2, EAF1, EDN1, EFNB2, EMP1, ENKUR, EPHB1, ETS1, FAF2, FAM107B, FAM20B, FBXL14, FGD6, FNDC3B, FOSB, FRAS1, FUBP3, FZD4, G2E3, GABRP, GALNT15, GCH1, GCSAML, GDF6, GJA1, GLCCI1, GNA12, GNE, HACD3, HACE1, HDAC4, HHLA2, HOOK1, HOXB9, IGFBP5, IPO9, ITK, ITPRIP, JARID2, JCAD, JMY, KDSR, KHNYN, KLF13, KLHL42, LAMC3, LASP1, LGI2, LIN7C, LIX1, LMAN1, LRATD1, LRCH2, LRP1, LRRK1, MAP3K1, MAPK1, MARCKS, MEOX2, MERTK, MEX3C, MGAT4A, MIMS2, MMD, MMP8, MNT, MOB3B, MPP7, MXD1, NANP, NBEA, NCBP1, NDFIP1, NDFIP2, NETO2, NEUROD1, NEXMIF, NGFR, NICN1, NINJ1, NLN, NOTCH2, NRP1, NUCKS1, NXT2, OLFML2A, ONECUT2, OSBPL7, OTUB2, PAFAH1B1, PARM1, PARP11, PFKFB2, PGM2, PGM5, PHF6, PI15, PLEK, PLEKHH2, PLPPR4, PLXNA4, POFUT1, PPM1H, PTPN1, PURB, PXDN, QSER1, RAB22A, RAB3B, RAB8B, RBBP9, RFLNB, RGS7, RIMOC1, RNF141, RSBN1, RTKN2, RUMY2, SDC2, SEC62, SEC63, SFRP2, SGCD, SH3GL1, SH3GL3, SH3PXD2B, SHANK2, SLC16A2, SLC1A2, SLC22A15, SLC25A53, SLC35A3, SLC35B4, SLC35F1, SLC39A9, SLC46A3, SLC5A3, SLC6A15, SLC7A11, SLCO3A1, SMARCC1, SNAI2, SNED1, SNTB2, SNX30, SOWAHC, SOX9, SPEG, SPRED1, SPTLC3, SRRM4, SRSF9, SRXN1, STARD7, STUM, STX6, SYNJ2, TBC1D5, TBX18, TECPR2, TFCP2L1, TGFBR1, TGFBR3, TGM3, TIMP3, TM4SF1, TMEM132D, TMEM47, TMOD2, TMSB4X, TNKS2, TNS3, TPM4, TPPP, TRANK1, TRIM25, TSPYL4, TTR, UBE4A, UBR5, UBXN2B, UNC119B, UST, VAMP4, VASP, VTI1A, YPEL2, ZC3H6, ZFP36L1, ZIC4, ZNF148, ZNF180, ZNF236, ZNF24, ZNF280C, ZNF547, ZNF827

Column: Table_2.xlsx-Predicted-miRWalk-Unnamed_5
Caption: A subset of 1**2**  Click here for additional data file
Genes (6): E2F7, NIPA1, SEC62, SKI, SLC7A11, SOCS6

Column: Table_2.xlsx-Validated-Tarbase_miRWalk-Unnamed_1
Caption: A subset of 1**2**  Click here for additional data file
Genes (955): ABCA5, ABCB5, ABCB6, ABCC1, ABCC4, ABCC6, ABHD11, ABHD12, ABL2, ACADVL, ACOT7, ACP2, ACTB, ACTC1, ACTN1, ACTN4, ACVR2B, ADAM12, ADAMTSL4, ADAR, ADCY6, ADPGK, AFAP1, AFF4, AGBL2, AGRN, AGTRAP, AHNAK2, AIFM2, AIM2, AKAP4, AKR1D1, ALCAM, ALDH2, ALG3, AMZ1, ANGPTL4, ANKFY1, ANKIB1, ANKRD17, ANKRD29, ANKRD52, ANO4, ANP32A, ANP32B, ANPEP, ANXA2, AP1B1, AP1M1, AP1S1, AP1S3, AP2S1, AP3B1, AP3D1, AP3S1, APEH, ARCN1, ARF3, ARF4, ARHGAP29, ARHGEF18, ARID1A, ARID2, ARMC10, ARPC5, ASRGL1, ATL3, ATM, ATP2B4, ATP6V0A1, ATP6V1A, ATP6V1B2, ATP6V1C1, ATP6V1E1, ATR, AXL, B2M, B3GNT2, B4GALT1, BAG5, BAX, BCAP29, BCKDHB, BCL6B, BDNF, BEND7, BICD2, BIRC5, BLCAP, BMP7, BMPR2, BRCA1, BRDT, BRI3BP, BRPF3, BSCL2, BTC, BUB1B, BUB3, C12orf57, C12orf76, C1orf56, CA3, CA8, CACNA2D1, CAD, CALM1, CALM2, CALM3, CALR, CAMK2G, CAND1, CAP1, CAPG, CAPN1, CAPRIN1, CAST, CAVIN2, CBR4, CBX2, CBX5, CBX6, CBY2, CCDC102A, CCDC124, CCDC125, CCDC134, CCDC170, CCDC180, CCDC22, CCDC88C, CCL14, CCL15, CCL2, CCND1, CCND2, CD109, CD2AP, CD44, CD63, CDC25C, CDC42, CDC42BPB, CDC42SE1, CDC7, CDCP1, CDH13, CDH2, CDH4, CDK14, CDK4, CDK9, CEBPZ, CENPF, CENPU, CEP295, CEP44, CERS2, CETN3, CHAF1B, CHAMP1, CHEK1, CHMP2A, CHRAC1, CHST11, CHSY1, CLCN3, CLDN12, CLEC1A, CLTC, CLXN, CNIH4, CNN3, CNOT12, CNOT6, COL12A1, COL4A6, COL6A5, COMMD2, COPB1, COPG1, COPZ1, COQ6, COTL1, CPOX, CPSF1, CPSF3, CRELD2, CRIP2, CRTAP, CRYGS, CSNK1D, CSNK2A2, CSRP1, CSTF3, CTBP1, CTBP2, CTDNEP1, CTSC, CTTN, CUL4B, CXCL1, CXCL2, CXCL3, CXCL8, CYFIP2, CYP20A1, DBN1, DCAKD, DCTPP1, DCUN1D1, DDT, DDTL, DDX17, DDX21, DDX42, DDX5, DDX50, DDX6, DDX60, DEFB125, DEPDC1, DGKH, DHRS1, DHX15, DICER1, DIMT1, DKK1, DMTN, DNAAF3, DNAAF5, DNAJB1, DNAJC10, DOK6, DOLPP1, DPP7, DPY19L1, DPY30, DRAP1, DRC10, DROSHA, DSG2, DTNA, DTX1, DYNC1LI1, DYNLL1, DYNLL2, E2F5, EDF1, EDN1, EDRF1, EEIG1, EFTUD2, EGFR, EHMT1, EHMT2, EIF4E, EIF4E2, EIF4G1, ELAPOR2, ELMOD2, ELOVL6, ELP1, EMD, EML3, EML4, EMP3, EPB41L2, EPB41L4B, ERCC6L2, ERH, ERICH3, ERMN, ESYT1, ETNK1, ETV7, EXO1, EXOC2, EXOC3, F11R, F2, F2RL1, FABP3, FADD, FADS1, FAIM, FAM167A, FAM81A, FANCI, FBLN2, FBN1, FBXO22, FBXO33, FBXO45, FERMT2, FGFR2, FIG4, FKBP10, FLNA, FLNB, FLOT2, FMNL2, FMNL3, FN1, FNDC3A, FNDC3B, FOLR1, FOXK1, FOXN4, FOXP1, FRG1, FRMD7, FSTL1, FTSJ1, FUBP1, G3BP1, G3BP2, G6PD, GAK, GAS2L1, GATA3, GATA4, GATA6, GCFC2, GCH1, GIMAP4, GJA1, GJB3, GLI2, GMFB, GNA13, GNAI1, GNAI2, GNAI3, GNAS, GNAT2, GNB1, GNB2, GNG5, GNPDA2, GNPNAT1, GNRHR, GOLGA7, GOLPH3, GPAA1, GPAT4, GPC1, GPD2, GPR137C, GPR3, GPSM1, GSDME, GSTO1, GTF2H1, GTF3C6, H1-10, H1-5, H2AC20, H2AX, H3-3A, H3-3B, H3-4, H3-5, H3C1, H3C11, H3C12, H3C13, H3C14, H3C15, H3C2, H3C3, H3C4, H3C6, HACD2, HACD3, HACL2, HADH, HAND2, HCN2, HCN4, HDAC2, HDAC4, HELLS, HERC2, HERC5, HIF3A, HIGD1A, HINT2, HIPK1, HIPK3, HMGN1, HMOX1, HNRNPA1, HNRNPA3, HNRNPH1, HNRNPU, HOOK1, HP1BP3, HPRT1, HPS4, HS2ST1, HS3ST5, HSD17B11, HSD17B8, HSD3B7, HSP90B1, HSPA4, HSPD1, HYI, ID4, IER5, IFI44, IFIT1, IFT52, IGF1, IGFBP7, IL11, IL6, IMPDH1, INO80E, INPP5F, INTS6, IP6K2, IPO8, IPO9, IQGAP3, IRF2BP2, ISG15, ISG20, IST1, ITGA1, ITGA3, ITGA6, ITPR3, JMJD1C, JUP, KANK2, KAT2A, KCND1, KCNE1, KCNJ2, KCNN4, KDELR1, KDM2B, KIF2A, KIF2C, KIF4A, KIF5B, KLHDC4, KLHL15, KLHL3, KLHL42, KLK12, KNCN, KRT75, L1CAM, L3MBTL1, LARP4, LASP1, LCA5L, LCP1, LDLRAD3, LEMD3, LETM1, LGALS1, LGALS3BP, LGI2, LHX4, LIFR, LIMA1, LIMS1, LIPC, LMNB1, LONP2, LRP1, LRRC8A, LRRC8B, LRRC8C, LRRC8D, LRWD1, LZTFL1, MACROD1, MAD2L1, MAGEB3, MAN1B1, MAP4K2, MAPK8IP3, MARCKS, MARS2, MAST4, MATCAP2, MATR3, MAZ, MCAM, MCM2, MCM3, MCM4, MCM5, MCM6, MCM7, MCTS1, MDC1, MEF2A, MET, MEX3A, MFN2, MGAT5, MIA2, MIER1, MIER3, MKI67, MMD, MME, MMS22L, MOB4, MOBP, MON2, MOV10, MPDU1, MPHOSPH8, MPRIP, MPZL1, MRC2, MRE11, MRFAP1, MRPL19, MSH2, MSH5, MSH6, MSL1, MTHFD2, MTHFS, MTMR12, MTX1, MXD4, MYBL2, MYG1, MYO18A, MYO1A, MYO1B, MYO3B, MYOCD, NAB1, NAT14, NBL1, NCAPD3, NCAPG, NCS1, NDRG3, NDUFAF5, NDUFS4, NELFCD, NETO2, NEURL3, NEUROD1, NFE2L1, NFIC, NHSL3, NIFK, NOC2L, NOP53, NOTCH2, NOTCH3, NPTN, NR5A2, NR6A1, NRP1, NT5C1B, NUAK1, NUCKS1, NUP160, NUP210, NUP50, NXN, NXT2, OASL, OAT, ODC1, ODR4, ORC3, ORMDL2, OSBPL10, OSBPL7, OXCT1, OXTR, P3H3, P3H4, PACS2, PACSIN3, PAFAH1B1, PAFAH1B3, PAPOLA, PAQR7, PARVA, PAX3, PAXBP1, PCDH7, PDCD10, PDCD4, PDE12, PDIA3, PDLIM7, PDRG1, PFDN1, PFN2, PGD, PGM2, PGRMC2, PHLDB2, PI16, PICALM, PIGS, PIK3C2A, PIM1, PIR, PIWIL2, PKD1L1, PLCB3, PLCXD2, PLEKHB2, PLEKHG2, PLEKHH2, PLK2, PLPP2, PLS1, PLS3, PLXNA4, PLXNB2, PNN, PNP, POLA2, POLD1, POLQ, POLR2D, POLR2I, POLRMT, POM121, POM121C, PPARG, PPIA, PPIB, PPM1H, PPP1R16A, PPP2R2A, PPP2R3B, PPP2R5A, PPP4R3A, PQBP1, PRDM2, PRDX2, PREX1, PRIMA1, PRKAG1, PRKCE, PRKDC, PRKG2, PROCR, PRPF4, PRPS2, PRSS21, PSG11, PSG3, PSG6, PSG9, PSIP1, PSMA7, PSME1, PSMG1, PTAR1, PTBP1, PTBP2, PTGS2, PTMA, PTPN1, PTPN22, PTPN3, PTPN9, PTPRD, PWP1, PXDN, PXK, PXYLP1, PYGB, RAB11FIP2, RAB27B, RAB30, RAB34, RAB39B, RAB3GAP2, RAB4A, RABEPK, RABGAP1L, RABL2A, RABL2B, RAP1B, RAPGEF2, RASSF1, RASSF5, RBBP4, RBBP8, RBM12B, RBM28, RBM42, RBM47, RBM4B, RBMXL1, RC3H2, RCC2, RCOR2, RDH14, REDIC1, RFC2, RFC5, RFT1, RFWD3, RGN, RGS17, RHOC, RIMS2, RIN1, RIPK2, RNF138, RNF213, RNGTT, RPL12, RPL22L1, RPRD2, RRM1, RRM2, RSF1, RSRC2, RXFP1, S100A11, S100A16, S100G, SAC3D1, SACS, SAMD15, SANBR, SCAF11, SCD, SCG5, SCN3A, SDR39U1, SEC11C, SEC16A, SEC23IP, SEC61A1, SEC62, SELENOH, SEMA4D, SEPTIN6, SERPINB5, SFI1, SFN, SFXN1, SFXN2, SGK3, SH2D4A, SH3GLB2, SH3PXD2B, SH3TC2, SHE, SHTN1, SIGMAR1, SIN3A, SKIC3, SLBP, SLC12A2, SLC16A9, SLC25A1, SLC25A10, SLC25A19, SLC25A22, SLC25A30, SLC25A36, SLC26A7, SLC27A4, SLC29A1, SLC29A3, SLC35A5, SLC39A14, SLC39A3, SLC44A1, SLC5A3, SLC7A1, SMAD3, SMARCA1, SMARCA2, SMARCA5, SMARCB1, SMARCC1, SMC4, SMIM14, SNAI2, SNAPIN, SNRNP35, SNRNP70, SNX2, SOS2, SOX5, SOX6, SOX9, SP1, SPC24, SPEN, SPINK1, SPRED1, SPRING1, SPRY2, SREK1, SRGAP1, SRI, SRPRB, SRRM1, SRSF1, SRSF5, SRSF6, SRSF7, SRXN1, SSH1, SSNA1, SSR1, STK24, STX16, STXBP3, SUGP1, SUN2, SUSD1, SYMPK, SYNCRIP, SYNE2, SYNPO2L, SYPL1, SYTL2, TACC3, TAGLN2, TASOR, TAT, TBC1D9, TBCD, TCF3, TDP1, TDRD7, TELO2, TFPI, TGOLN2, THAP2, THBS1, THBS2, THUMPD1, THY1, TIGD4, TIMP2, TIMP3, TKT, TLCD3A, TLK1, TLR4, TM4SF1, TMBIM6, TMCC1, TMEM106C, TMEM135, TMEM181, TMEM230, TMEM68, TMEM87A, TMOD3, TMSB4X, TMX1, TNKS2, TNRC6A, TNS4, TOPBP1, TP53BP1, TPD52L2, TPM2, TPM3, TPM4, TPSD1, TRA2A, TRA2B, TRAPPC14, TRAPPC3, TRIM2, TRIM24, TRIM26, TRIM9, TRPA1, TRPM4, TRPS1, TSHR, TSPAN19, TSPAN4, TTC17, TUBE1, TWF1, UBA1, UBA6, UBE2J1, UBR5, UBTF, UGGT1, UGGT2, UGT8, UHMK1, UHRF1, UNC119B, UNC13D, UNC45A, UNC93B1, UNK, USP33, USP38, UST, UTRN, VASP, VIT, VMP1, VPS11, VPS53, VTA1, WASF2, WDFY1, WDHD1, WDR11, WEE1, WIPI2, XPNPEP3, XPO6, XPOT, YIF1B, YTHDC1, YTHDF2, YWHAQ, YWHAZ, ZBTB6, ZBTB9, ZC2HC1A, ZC3H11A, ZFP36L1, ZNF207, ZNF264, ZNF277, ZNF280C, ZNF326, ZNF43, ZNF561, ZNF568, ZNF579, ZNF622, ZNF638, ZNF799, ZZZ3

Column: Table_2.xlsx-Validated-Tarbase_miRWalk-Unnamed_2
Caption: A subset of 1**2**  Click here for additional data file
Genes (381): ABHD18, ACVR1B, ADAMTS5, AHCY, AHNAK, AKAP5, ALDOC, ANGPT4, ANK3, ANXA2, AP2M1, APOL6, ARFIP2, ARHGEF17, ARHGEF3, ARL6IP1, ARMCX1, ARPC5, ARSG, ASPM, ATP13A3, ATP6V1A, BBX, BCAN, BCAS4, BCL2L1, BCL2L2, BCL3, BFSP2, BLOC1S6, BRAP, BRD4, BRMS1L, BTG2, C11orf24, C17orf75, CACNA1C, CAD, CALML4, CALU, CAND1, CASP2, CASP9, CCDC39, CCDC92, CCND1, CCNI, CD46, CDC42, CDK5R1, CDKN1A, CDV3, CELF1, CELSR2, CEP85L, CERS2, CFAP20, CFH, CFL1, CHCT1, CHMP3, CHTF18, CMTM4, CNN2, CNOT1, CNRIP1, COL1A1, COL8A1, CORO1C, COX6A1, COX7A2, COX7C, CPEB4, CPPED1, CPSF2, CSNK1D, CTTNBP2NL, CYFIP2, DACH1, DBI, DCAKD, DCUN1D1, DCUN1D4, DDIT4, DDX18, DDX5, DEF8, DENND6A, DHX9, DNAAF9, DNAJA2, DYNLT2B, E2F3, EEPD1, EFHD2, EGFL7, EGFR, EGLN2, EIF3I, EIF4A1, EIF4G3, EMID1, ENO1, EP300, EPHB4, EXOSC10, EYA1, FADS2, FAM120C, FAM168A, FAM199X, FBH1, FBL, FBN1, FBXL19, FBXO3, FCHSD2, FHIP2A, FOSL2, FOXC1, FRS2, FSCN1, FSTL1, FTL, FXR2, G3BP1, G3BP2, GABARAPL1, GANAB, GCH1, GDI2, GPRC5A, GSTP1, H2AC20, HCN2, HCN4, HIC2, HNRNPA2B1, HNRNPH3, HSP90AA1, HTR3A, IBA57, ICMT, IGF1R, IMPA2, IP6K1, IQGAP1, ITGAV, ITPKB, ITPR3, JDP2, KANSL1, KAT8, KCNH2, KCNQ1, KDM3A, KLF6, KLHL42, KMT2D, KRT7, L3MBTL2, LARP1, LASP1, LATS1, LHX5, LRRC40, MACO1, MALRD1, MAP3K2, MAPK12, MARCKS, MBTD1, MC2R, MCCC1, MCL1, MCM6, MED13, MFN2, MKI67, MLEC, MLLT10, MMD, MMP14, MNAT1, MOB1A, MRPL55, MSN, MTMR4, MTPN, MYBBP1A, MYDGF, MYH10, MYL6, MYO18A, MYPN, N4BP2, NAGK, NBEAL1, NBPF10, NBPF3, NCDN, NCOA3, NDRG1, NECTIN2, NEK7, NFAM1, NME4, NOL4L, NOXA1, NR2C2, NR3C1, NR4A2, NUDT16, NUP160, NUP205, ODC1, OPA3, OSBPL9, OTUD3, PACS2, PAN3, PARP1, PASK, PCBP2, PCDH10, PDCL, PDE1A, PDLIM5, PEDS1-UBE2V1, PER2, PER3, PHF3, PHTF2, PI4KB, PIGR, PIK3R2, PITPNM2, PKM, PLD3, PLEKHA3, PLEKHG2, PLS3, PNP, POLN, PPP3CB, PRDM1, PRDM16, PRELID1, PRKAA2, PRPF8, PRRC2A, PRRT2, PRSS53, PRTG, PSMC4, PSMG1, PTMA, PTPRG, PTPRJ, PUDP, PUM2, PURB, PVR, PWP2, RAB27A, RAB34, RABL6, RAF1, RASSF4, RBBP6, RBCK1, RBM23, RBMXL1, REV3L, RFFL, RFT1, RFX1, RGS3, RHBDL1, RHOQ, RIBC2, RNF103-CHMP3, RNF115, RNF168, RPL11, RPL19, RPL36, RTF2, RUFY3, SCAP, SEC31A, SEC61B, SEC62, SENP1, SERINC1, SERPINH1, SESN2, SESN3, SFTPB, SFXN2, SGMS2, SGPP1, SLC25A12, SLC30A5, SLC38A2, SLC44A1, SLC67A2, SLX4, SMIM14, SNAP25, SNX30, SNX33, SP1, SPEN, SPTLC1, SRM, SRRM2, STX1A, SUMF2, SUMO1, SUPT16H, SURF2, SYAP1, TAGLN2, TALDO1, TAOK1, TBC1D20, TEP1, TEX2, THBS2, TJP2, TLE4, TLN2, TM7SF3, TMEM109, TMEM138, TMEM59, TMTC3, TNFRSF10B, TNFRSF11A, TNPO1, TNRC6B, TOB2, TOP3A, TPM1, TPM3, TRAPPC1, TRIM65, TRIM71, TSPAN18, TTC3, TTLL5, TTYH2, TTYH3, TULP4, TXNRD3, UBA2, UBXN7, UCP2, UGCG, UGT2B10, USPL1, VAT1, VEGFA, VGLL4, VKORC1, YPEL3, YWHAQ, YWHAZ, ZBTB37, ZBTB39, ZBTB4, ZDHHC5, ZDHHC6, ZFP28, ZKSCAN1, ZMAT4, ZNF24, ZNF267, ZNF512B, ZNF562

Column: Table_2.xlsx-Validated-Tarbase_miRWalk-Unnamed_3
Caption: A subset of 1**2**  Click here for additional data file
Genes (110): AKT1, ANGPT4, ARFIP2, ASPM, ATP13A3, BCL2L2, C11orf24, CALM1, CCDC39, CCN2, CCNI, CCT6A, CDC42, CDK13, CDK5R1, CDV3, CELF1, CEP85L, CHCT1, CHMP3, CMTM4, CNN2, COX6A1, COX7A2, CPEB4, CPNE3, CSNK1D, CXCR4, DCAKD, DDX18, DDX3X, DDX5, EGFR, EIF4A1, EIF4EBP1, EMID1, EP300, ERG, EYA1, FAIM, FGFR1, FHIP2A, FOSL2, FOXL2, FSCN1, FTL, G3BP2, GDI2, GLI1, H2AC20, HCN2, HCN4, HLA-B, IGF1R, ITPKB, KCNH2, MC2R, MCL1, MET, MMP9, MTPN, MYPN, NCOA3, NDRG1, ODC1, PARP1, PDE1A, PI4KB, PITX3, PKM, PLD3, PPP1CC, PRDM16, PTBP2, PTMA, PTPRG, PTPRK, RACK1, RB1CC1, RBMXL1, RHOA, RHOQ, RNF103-CHMP3, RNF168, RPL36, RPL8, RTF2, SEC31A, SERPINH1, SESN3, SP1, SRM, STK3, SUPT16H, SYAP1, TAGLN2, TNFRSF10B, TNRC6B, TRAPPC1, TRIM71, TSN, TXNRD3, UBE2L3, WDR26, ZBTB37, ZC3HAV1L, ZFP28, ZMAT4, ZNF217, ZNF791

Column: Table_2.xlsx-Validated-Tarbase_miRWalk-Unnamed_4
Caption: A subset of 1**2**  Click here for additional data file
Genes (172): ABCC6, ACOT7, ACTL6A, ADAR, ALPI, ANK1, ANP32B, ANP32E, AP1S1, ARHGEF18, ARPP19, ASF1B, ATP5F1E, ATP6V1A, BCL2, BDNF, BRCA1, BRCA2, BRIP1, BSCL2, BUB1B, C2CD5, C8A, CAD, CALM2, CAP1, CCND1, CCND2, CDC25C, CDC50A, CDC7, CDCA8, CDK4, CENPF, CENPU, CERS2, CHEK1, CHML, CHSY1, CRK, DCLRE1B, DDX19B, DEK, DHX15, DIMT1, DTL, EFNB2, EGFR, EIF1AX, EPB41L4B, ESR1, FAIM, FAM216B, FGD4, FN1, FNDC3A, FRS2, FSTL1, FUBP1, FYB1, G6PD, GJA1, GMNN, GNPTAB, GOLGA7, GPD2, H3-3B, H3-5, HDAC4, HNRNPA1, HNRNPU, HPS4, HSP90B1, IER5, IFT52, IGF1R, ITPR3, KCNJ2, KIF2A, KLF13, KLF4, KRAS, LASP1, LIG1, LMNB1, LRRC59, MATR3, MDC1, MEA1, MET, MGAT5, MKI67, MMD, MRPS27, MYBL2, MYEF2, NELFCD, NFAT5, NOTCH2, NOTCH3, NR1H3, NT5C1B, NT5C1B-RDH14, NUDT21, NUP50, NXT2, OAT, OSTF1, PAX3, PGD, PICALM, PIR, PKMYT1, PLAGL2, PLK4, POGK, POLQ, POLR2K, PPP2R1B, PSMA7, PTBP1, PTMA, QSER1, RAB5C, RBBP8, RFC3, RGP1, RIMOC1, RIMS4, RNF138, RNF38, RPA1, S100PBP, SALL2, SERP1, SFRP1, SMARCB1, SMC4, SMKR1, SPTLC3, SRSF9, STAMBP, STC2, STX12, STX6, SULT1B1, SYNCRIP, TAC1, TACC3, TAGLN2, TDG, TDP1, TFAM, TFPI, TKT, TM4SF1, TNKS2, TOPBP1, TOX4, TSPAN1, TWF1, UTRN, VAMP2, VSTM5, WBP2, WEE1, ZBED3, ZCCHC3, ZNF185, ZNF215, ZNF264, ZNF79

Column: Table_2.xlsx-Validated-Tarbase_miRWalk-Unnamed_5
Caption: A subset of 1**2**  Click here for additional data file
Genes (37): APOBEC3F, ARHGAP12, ASAP3, AXIN2, BKGD, CDKN1A, CELF1, CPEB2, DGKG, EIF2AK4, EIF4A2, FGD4, GXYLT1, H2AC7, H3C2, INIP, IQGAP2, LIN54, MAPK10, MDM2, NLN, NRIP1, PAQR5, PPP6C, RAB5C, RPS4Y1, SIKE1, SSRP1, SUGT1, TMT1A, TUBB2A, UBE2V2, UBN2, UTP18, WWC2, YTHDF1, ZNF844

Column: Table_2.xlsx-Validated-Tarbase_miRWalk-Unnamed_6; Table_2.xlsx-Genes_Unique_lists-Unnamed_11
Caption: A subset of 1**2**  Click here for additional data file
Genes (55): ABLIM1, ACOT2, ASPNAT, BMP10, BMPR1A, BTLA, CACNA1B, CAPRIN2, CD93, CSTF1, DCAF12L2, DNAH8, DNAH9, DR1, ELK4, EPC2, ETNK1, FEM1B, FIGN, FOXO1, FXYD6, GLO1, IGFBP4, KLHL15, LIN54, MAF, MAPK1, MYO1D, N4BP1, NAPG, NT5C3A, PDE12, PDS5A, PGAM4, POM121C, PROSER2, PRR13, PTGFRN, PTMA, QRFPR, RARS2, SPTSSA, SRRM1, SRXN1, STYX, TBC1D22A, TEF, TRIM59, TSC22D3, TXNIP, UBN1, UQCRB, VPS35, WDR76, ZSCAN16

Column: Table_2.xlsx-Genes_Unique_lists-Unnamed_1
Caption: A subset of 1**2**  Click here for additional data file
Genes (1075): ABCA5, ABCB5, ABCB6, ABCC1, ABCC4, ABCC6, ABHD11, ABHD12, ABL2, ACADVL, ACOT7, ACP2, ACTB, ACTC1, ACTN1, ACTN4, ACVR2B, ADAM12, ADAMTSL4, ADAR, ADCY1, ADCY6, ADPGK, AFAP1, AFF2, AFF4, AGBL2, AGRN, AGTRAP, AHNAK2, AIFM2, AIM2, AKAP4, AKR1D1, ALCAM, ALDH2, ALG3, AMZ1, ANGPTL4, ANKFY1, ANKH, ANKIB1, ANKRD17, ANKRD29, ANKRD50, ANKRD52, ANO4, ANP32A, ANP32B, ANPEP, ANXA2, ANXA4, AP1B1, AP1M1, AP1S1, AP1S3, AP2S1, AP3B1, AP3D1, AP3S1, APEH, ARCN1, ARF3, ARF4, ARHGAP29, ARHGEF18, ARID1A, ARID2, ARMC10, ARPC5, ASRGL1, ATL3, ATM, ATP2B4, ATP6V0A1, ATP6V1A, ATP6V1B2, ATP6V1C1, ATP6V1E1, ATR, ATRNL1, AXL, B2M, B3GNT2, B4GALT1, BACH2, BAG4, BAG5, BAX, BCAP29, BCKDHB, BCL2, BCL2L2, BCL6B, BCLAF3, BDNF, BEND7, BICD2, BIRC5, BLCAP, BMP7, BMPR2, BRCA1, BRDT, BRI3BP, BRPF3, BSCL2, BSN, BTC, BUB1B, BUB3, C12orf57, C12orf76, C1orf56, C2orf69, C3orf70, C5orf22, C6orf120, CA3, CA8, CACNA2D1, CAD, CALM1, CALM2, CALM3, CALR, CAMK2G, CAND1, CAP1, CAPG, CAPN1, CAPRIN1, CAST, CAVIN2, CBR4, CBX2, CBX5, CBX6, CBY2, CCDC102A, CCDC124, CCDC125, CCDC134, CCDC149, CCDC170, CCDC180, CCDC22, CCDC88C, CCL14, CCL15, CCL2, CCND1, CCND2, CD109, CD164, CD2AP, CD44, CD63, CDC25C, CDC42, CDC42BPB, CDC42SE1, CDC7, CDCP1, CDH13, CDH2, CDH4, CDK14, CDK4, CDK9, CEBPZ, CENPF, CENPU, CEP295, CEP44, CERS2, CETN3, CHAF1B, CHAMP1, CHEK1, CHMP2A, CHRAC1, CHST11, CHSY1, CLCN3, CLDN12, CLEC1A, CLTC, CLXN, CNIH4, CNN3, CNOT12, CNOT6, CNTNAP2, COL12A1, COL4A6, COL6A5, COMMD2, COPB1, COPG1, COPZ1, COQ6, COTL1, CPOX, CPSF1, CPSF3, CREB3L2, CRELD2, CRIP2, CRTAP, CRX, CRYGS, CSNK1D, CSNK2A2, CSRP1, CSTF3, CTBP1, CTBP2, CTDNEP1, CTSC, CTTN, CUL4B, CXCL1, CXCL2, CXCL3, CXCL8, CXCR2, CYFIP2, CYP20A1, DAP, DBN1, DCAKD, DCLK3, DCP2, DCTPP1, DCUN1D1, DDT, DDTL, DDX17, DDX21, DDX42, DDX5, DDX50, DDX6, DDX60, DEFB125, DEPDC1, DGKH, DHRS1, DHX15, DICER1, DIMT1, DKK1, DMTN, DNAAF3, DNAAF5, DNAJB1, DNAJC10, DOK6, DOLPP1, DPP7, DPY19L1, DPY30, DRAP1, DRC10, DROSHA, DSG2, DTNA, DTX1, DVL3, DYNC1LI1, DYNLL1, DYNLL2, E2F5, EDF1, EDN1, EDRF1, EEIG1, EFNB2, EFTUD2, EGFR, EHMT1, EHMT2, EIF4E, EIF4E2, EIF4G1, ELAPOR2, ELMOD2, ELOVL6, ELP1, EMD, EML3, EML4, EMP1, EMP3, ENKUR, EPB41L2, EPB41L4B, EPHB1, ERCC6L2, ERH, ERICH3, ERMN, ESYT1, ETNK1, ETS1, ETV7, EXO1, EXOC2, EXOC3, F11R, F2, F2RL1, FABP3, FADD, FADS1, FAF2, FAIM, FAM107B, FAM167A, FAM81A, FANCI, FBLN2, FBN1, FBXO22, FBXO33, FBXO45, FERMT2, FGD6, FGFR2, FIG4, FKBP10, FLNA, FLNB, FLOT2, FMNL2, FMNL3, FN1, FNDC3A, FNDC3B, FOLR1, FOSB, FOXK1, FOXN4, FOXP1, FRAS1, FRG1, FRMD7, FSTL1, FTSJ1, FUBP1, FZD4, G2E3, G3BP1, G3BP2, G6PD, GAK, GALNT15, GAS2L1, GATA3, GATA4, GATA6, GCFC2, GCH1, GCSAML, GIMAP4, GJA1, GJB3, GLCCI1, GLI2, GMFB, GNA12, GNA13, GNAI1, GNAI2, GNAI3, GNAS, GNAT2, GNB1, GNB2, GNG5, GNPDA2, GNPNAT1, GNRHR, GOLGA7, GOLPH3, GPAA1, GPAT4, GPC1, GPD2, GPR137C, GPR3, GPSM1, GSDME, GSTO1, GTF2H1, GTF3C6, H1-10, H1-5, H2AC20, H2AX, H3-3A, H3-3B, H3-4, H3-5, H3C1, H3C11, H3C12, H3C13, H3C14, H3C15, H3C2, H3C3, H3C4, H3C6, HACD2, HACD3, HACL2, HADH, HAND2, HAUS3, HCN2, HCN4, HDAC2, HDAC4, HELLS, HERC2, HERC5, HIF3A, HIGD1A, HINT2, HIPK1, HIPK3, HMGN1, HMOX1, HNRNPA1, HNRNPA3, HNRNPH1, HNRNPU, HOOK1, HP1BP3, HPRT1, HPS4, HS2ST1, HS3ST5, HSD17B11, HSD17B8, HSD3B7, HSP90B1, HSPA4, HSPD1, HYI, ICMT, ID4, IER5, IFI44, IFIT1, IFT52, IGF1, IGFBP7, IL11, IL6, IMPDH1, INO80E, INPP5F, INTS6, IP6K2, IPO8, IPO9, IQGAP3, IRF2BP2, ISG15, ISG20, IST1, ITGA1, ITGA3, ITGA6, ITPR3, JARID2, JMJD1C, JMY, JUP, KANK2, KAT2A, KCND1, KCNE1, KCNJ2, KCNN4, KDELR1, KDM2B, KDSR, KIF2A, KIF2C, KIF4A, KIF5B, KLF13, KLHDC4, KLHL15, KLHL3, KLHL42, KLK12, KNCN, KRT75, L1CAM, L3MBTL1, LAMC3, LARP4, LASP1, LCA5L, LCP1, LDLRAD3, LEMD3, LETM1, LGALS1, LGALS3BP, LGI2, LHX4, LIFR, LIMA1, LIMS1, LIN7C, LIPC, LMAN1, LMNB1, LONP2, LRATD1, LRCH2, LRP1, LRRC8A, LRRC8B, LRRC8C, LRRC8D, LRRK1, LRWD1, LZTFL1, MACROD1, MAD2L1, MAGEB3, MAN1B1, MAP3K1, MAP3K13, MAP4K2, MAPK1, MAPK8IP3, MARCKS, MARS2, MAST4, MATCAP2, MATR3, MAZ, MCAM, MCM2, MCM3, MCM4, MCM5, MCM6, MCM7, MCTS1, MDC1, MEF2A, MEOX2, MET, MEX3A, MFN2, MGAT4A, MGAT5, MIA2, MIER1, MIER3, MIMS2, MKI67, MMD, MME, MMP8, MMS22L, MOB4, MOBP, MON2, MOV10, MPDU1, MPHOSPH8, MPRIP, MPZL1, MRC2, MRE11, MRFAP1, MRPL19, MSH2, MSH5, MSH6, MSL1, MTHFD2, MTHFS, MTMR12, MTX1, MXD4, MYBL2, MYG1, MYO18A, MYO1A, MYO1B, MYO1E, MYO3B, MYOCD, NAB1, NANP, NAT14, NBEA, NBL1, NCAPD3, NCAPG, NCS1, NDRG3, NDUFAF5, NDUFS4, NELFCD, NETO2, NEURL3, NEUROD1, NEXMIF, NFE2L1, NFIC, NHSL3, NICN1, NIFK, NLN, NOC2L, NOP53, NOTCH2, NOTCH3, NPTN, NR5A2, NR6A1, NRP1, NT5C1B, NUAK1, NUCKS1, NUP160, NUP210, NUP50, NXN, NXT2, OASL, OAT, ODC1, ODR4, OLFML2A, ONECUT2, ORC3, ORMDL2, OSBPL10, OSBPL7, OXCT1, OXTR, P3H3, P3H4, PACS2, PACSIN3, PAFAH1B1, PAFAH1B3, PAPOLA, PAQR7, PARM1, PARP11, PARVA, PAX3, PAXBP1, PCDH7, PDCD10, PDCD4, PDE12, PDIA3, PDLIM7, PDRG1, PFDN1, PFKFB2, PFN2, PGD, PGM2, PGM5, PGRMC2, PHLDB2, PI15, PI16, PICALM, PIGS, PIK3C2A, PIM1, PIR, PIWIL2, PKD1L1, PLCB3, PLCXD2, PLEKHB2, PLEKHG2, PLEKHH2, PLK2, PLPP2, PLPPR4, PLS1, PLS3, PLXNA4, PLXNB2, PNN, PNP, POFUT1, POLA2, POLD1, POLQ, POLR2D, POLR2I, POLRMT, POM121, POM121C, PPARG, PPIA, PPIB, PPM1H, PPP1R16A, PPP2R2A, PPP2R3B, PPP2R5A, PPP4R3A, PQBP1, PRDM2, PRDX2, PREX1, PRIMA1, PRKAG1, PRKCE, PRKDC, PRKG2, PROCR, PRPF4, PRPS2, PRSS21, PSG11, PSG3, PSG6, PSG9, PSIP1, PSMA7, PSME1, PSMG1, PTAR1, PTBP1, PTBP2, PTGS2, PTMA, PTPN1, PTPN22, PTPN3, PTPN9, PTPRD, PURB, PWP1, PXDN, PXK, PXYLP1, PYGB, RAB11FIP2, RAB22A, RAB27B, RAB30, RAB34, RAB39B, RAB3B, RAB3GAP2, RAB4A, RABEPK, RABGAP1L, RABL2A, RABL2B, RAP1B, RAPGEF2, RASSF1, RASSF5, RBBP4, RBBP8, RBBP9, RBM12B, RBM28, RBM42, RBM47, RBM4B, RBMXL1, RC3H2, RCC2, RCOR2, RDH14, REDIC1, RFC2, RFC5, RFLNB, RFT1, RFWD3, RGN, RGS17, RHOC, RIMOC1, RIMS2, RIN1, RIPK2, RNF138, RNF213, RNGTT, RPL12, RPL22L1, RPRD2, RRM1, RRM2, RSF1, RSRC2, RTKN2, RXFP1, S100A11, S100A16, S100G, SAC3D1, SACS, SAMD15, SANBR, SCAF11, SCD, SCG5, SCN3A, SDR39U1, SEC11C, SEC16A, SEC23IP, SEC61A1, SEC62, SEC63, SELENOH, SEMA4D, SEPTIN6, SERPINB5, SESTD1, SFI1, SFN, SFRP2, SFXN1, SFXN2, SGCD, SGK3, SH2D4A, SH3GL1, SH3GLB2, SH3PXD2B, SH3TC2, SHE, SHTN1, SIGMAR1, SIN3A, SKIC3, SLBP, SLC12A2, SLC16A9, SLC25A1, SLC25A10, SLC25A19, SLC25A22, SLC25A30, SLC25A36, SLC26A7, SLC27A4, SLC29A1, SLC29A3, SLC35A3, SLC35A5, SLC35B4, SLC35F1, SLC39A14, SLC39A3, SLC39A9, SLC44A1, SLC5A3, SLC6A15, SLC7A1, SLC7A11, SMAD3, SMARCA1, SMARCA2, SMARCA5, SMARCB1, SMARCC1, SMC4, SMIM14, SNAI2, SNAPIN, SNED1, SNRNP35, SNRNP70, SNTB2, SNX2, SNX30, SOS2, SOWAHC, SOX5, SOX6, SOX9, SP1, SPC24, SPEG, SPEN, SPINK1, SPRED1, SPRING1, SPRY2, SPTLC3, SREK1, SRGAP1, SRI, SRPRB, SRRM1, SRSF1, SRSF5, SRSF6, SRSF7, SRSF9, SRXN1, SSH1, SSNA1, SSR1, STK24, STUM, STX16, STX6, STXBP3, SUGP1, SUN2, SUSD1, SYMPK, SYNCRIP, SYNE2, SYNJ2, SYNPO2L, SYPL1, SYTL2, TACC3, TAGLN2, TASOR, TAT, TBC1D5, TBC1D9, TBCD, TBX18, TCF3, TDP1, TDRD7, TELO2, TFPI, TGOLN2, THAP12, THAP2, THBS1, THBS2, THUMPD1, THY1, TIGD4, TIMP2, TIMP3, TKT, TLCD3A, TLK1, TLR4, TM4SF1, TMBIM6, TMCC1, TMEM106C, TMEM135, TMEM181, TMEM230, TMEM47, TMEM68, TMEM87A, TMOD2, TMOD3, TMSB4X, TMX1, TNKS2, TNRC6A, TNS3, TNS4, TOPBP1, TP53BP1, TPD52L2, TPM2, TPM3, TPM4, TPSD1, TRA2A, TRA2B, TRANK1, TRAPPC14, TRAPPC3, TRIM2, TRIM24, TRIM26, TRIM9, TRPA1, TRPM4, TRPS1, TSHR, TSPAN19, TSPAN4, TSPYL4, TTC17, TUBE1, TWF1, UBA1, UBA6, UBE2J1, UBR5, UBTF, UBXN2B, UGGT1, UGGT2, UGT8, UHMK1, UHRF1, UNC119B, UNC13D, UNC45A, UNC93B1, UNK, USP33, USP38, UST, UTRN, VAMP4, VASP, VIT, VMP1, VPS11, VPS53, VTA1, VTI1A, WASF2, WDFY1, WDHD1, WDR11, WEE1, WIPI2, XPNPEP3, XPO6, XPOT, YIF1B, YTHDC1, YTHDF2, YWHAQ, YWHAZ, ZBTB6, ZBTB9, ZC2HC1A, ZC3H11A, ZC3H6, ZFP36L1, ZNF148, ZNF207, ZNF236, ZNF24, ZNF264, ZNF277, ZNF280C, ZNF326, ZNF43, ZNF547, ZNF561, ZNF568, ZNF579, ZNF622, ZNF638, ZNF799, ZZZ3
